Paper: PMC13398675 (part 1 of 2)
Source: Rummagene, which extracts columns of genes from supplementary tables. Genes are given as human symbols even where the study used another organism, and not in the table's order.

Column: FEB4-16-1563-s010.xlsx-Sheet1-Table_S1_Excel_spreadsheet_listing_CRISPRa_screen_data_genename_pvalue_log2FC_Cell_number_threshold
Genes (2422): RASAL2, RIC3, ARVCF, QPRT, DOCK6, RAB17, GPAM, MLPH, NUDT19, MICOS10, KIF21A, OXR1, SLC27A2, MT1X, SYN3, ITGA2, COPG2, OXA1L, HHAT, KY, ZDHHC9, CSTF3, RPP25, HIGD2A, MAT2B, FIBP, KRTAP9-3, ALG3, CCDC51, RDH16, ZDHHC16, LPCAT1, STEAP2, ACTN1, TRPC1, VBP1, CDC42SE1, ORC2, DCSTAMP, ABCF1, GFM2, KCTD16, ATAD1, POMGNT1, TMEM176A, PTPN9, ASB3, FYB1, STX8, CCT5, HSD17B12, PEX7, NME9, TIMM44, IFI35, VAPB, NDUFAF3, SLC35B1, ALG13, JPH1, ALDH3A1, EMC9, CHCHD6, LAX1, NOL7, MAP4, C1QBP, MRC2, SPTBN4, SNX16, TUB, FRMD4B, AP3D1, ARCN1, TLE4, HDHD2, GJA9, HIP1R, COX7A2L, HACD2, TLR1, UGT1A3, KRT33B, FBXO38, PPP1R8, CCDC92, MAN1C1, NUP50, KRT27, ASB1, ALG10B, PIGB, SKIC3, MRPL58, SCNN1A, BICD2, TMED1, ODAD3, GOSR1, GNPAT, MRPL40, MAPK11, DIAPH3, TRIB1, TMX3, DDRGK1, NCBP3, ISCA1, AWAT2, SYT12, MYH6, CDKL4, EXD3, LARS1, MTO1, GUF1, SDR39U1, COA8, COX18, CCDC116, RAB3B, MRPS15, TUBG2, CAV3, CMPK2, DECR1, SLCO2A1, STXBP3, ECHDC2, CBX7, PTPN18, ARL11, UBA5, POMT2, KPNA3, ABCD3, FIGNL2, CYTH1, DNAH3, GIT2, DOP1B, NCOA7, LMOD3, UCP2, TJP2, ING3, RRBP1, WASHC3, PCDHGB6, TMEM132A, ACBD5, PLIN1, CERS5, ERI1, SEC14L5, KIF20A, PKP4, RAB21, RSU1, NDFIP2, IK, MVP, ABHD10, MYBPH, ARL5C, RAPH1, TRPC4, MICU2, FTMT, CLCN5, IARS2, MCTP1, TRIT1, CATSPER2, D2HGDH, SLC25A42, KIF12, PCBD2, PIGV, MARF1, SCO2, ACTC1, PRF1, ALDH8A1, VAMP7, RNF183, TPST2, LOC102724197, ADTRP, MRPS27, ARHGEF38, TRMT61B, HACL1, BTAF1, TMEM33, C1orf21, SEC22B, GRK1, NET1, AGBL5, VOPP1, DBI, MYL3, CMC1, ACSM3, SNTG2, UGDH, MALSU1, STIM1, RANBP3, SYN2, MRPL28, PIEZO1, REEP2, KMO, MRPL22, ARHGAP39, WIPF2, RASEF, TNNT3, RAB13, SSBP1, AGPAT3, MEGF10, AP3M2, DNAH12, TIMMDC1, TMED5, AP1AR, TLR2, KLHL9, C10orf53, POMGNT2, TMEM186, MRPS10, AKR7A2, TTC19, TRAK2, AGMAT, TOMM34, RERGL, SHISA5, DPYSL2, SLC9A1, ARHGEF28, EDF1, ARHGAP10, RAB27A, CYB5R2, ARL6IP5, MYPN, GRID1, KGD4, MYBPC3, SEH1L, TMEM141, GDPD2, ARHGEF37, EPS8L2, LRRN3, TEKT5, NIPSNAP1, RNF11, RABL2A, SAYSD1, TWF1, MRPS25, RSAD1, RASL11B, PITPNM1, STX10, MTFR1, PDLIM2, RPS3A, TPST1, MYL5, MYL4, ARHGAP5, TM9SF3, SBK3, SNUPN, PLEKHA3, UPK2, IFI27, MCEE, ACAP1, JAGN1, PLCXD3, GLS2, TRIR, MYBPC2, PCDH17, DOCK4, ACY3, PSMB10, WARS2, PBRM1, RGPD2, KIF26B, ARHGEF5, ST6GALNAC1, SEC22C, AP3B2, STIP1, WIPF1, ARHGAP24, PMM2, KRT39, PSTPIP2, FAM162A, QTRT2, PLEKHH2, GORASP1, HSD17B14, ST13, TRAPPC10, MYL9, XKR9, ATP13A3, SNTB1, ACTR10, FRMPD2, PCP2, PLN, ISCA2, MRPL1, TRMT10C, BRD8, KRT2, KRT6B, CYP4F11, MTRF1, CLINT1, WDR3, PAG1, PABPC1, APOBEC3G, KIF25, TXN2, SPTBN2, SLC17A6, CYGB, RTN1, EPHA10, MPPE1, CES2, VPS35L, SLC27A4, ACER3, BFSP1, RRP15, ACTN3, DNAH6, CSRP3, MTIF2, CDC42EP3, MRPL13, TEX35, AP1S3, RGPD3, RBP7, GGNBP2, CNKSR1, MRPL44, NUDT6, SLC25A48, DNALI1, RPS6KB2, RGPD4, DDHD1, CD48, MYL2, SEC22A, OSBPL2, GPAA1, SENP8, LYRM1, PPOX, COQ7, CLTA, EEF2K, SLC7A10, NPHP4, TMEM160, ARFGAP2, PGAM2, ACSF2, PIGY, SLC38A10, SFXN4, SGCA, VPS52, ELOVL4, MRPL37, MAF1, DAGLA, ANKRD30A, ATP5F1A, TLDC2, SLC30A6, DDX19B, ST3GAL4, DDX19A, ELOVL1, DHTKD1, PLEKHH3, SYT17, CALB1, PXMP2, DPYS, ALG11, ARHGEF16, STARD5, TRIM14, EBAG9, LAT2, CLTCL1, VDAC2, AP5M1, ATP8B1, UQCC2, DOCK5, ST8SIA3, CYLC2, CALCOCO1, OSGEPL1, EPX, TMEM38B, REEP6, PKIA, LETMD1, MYADML2, IGF1R, GNB1L, SPTB, CAVIN2, PDILT, DISP1, KPNB1, NDUFA9, ORMDL1, ILF3, FDX2, STIM2, EMC6, COQ4, MTX2, TDRD7, HINT2, SLC35B4, CRACR2A, TAPBP, VWA8, TBC1D17, MAVS, NME1-NME2, MGARP, TPM2, STX1B, RANGRF, DNAI1, RAB6C, SPATA18, SNAP29, HEMK1, CA4, CAPZA1, SLC25A27, CLTC, ELMOD2, TCHP, USP3, DOLPP1, MYL7, AP4M1, SPAST, TECPR1, TAPBPL, ACTL7A, SMAP1, MSMO1, ARMC10, SREK1, RCN2, TPGS2, DHX32, FKRP, PRKAG2, ABCA8, RHOT1, PPP4C, KCNK12, EMC2, SDF4, ECSIT, AGR2, GFM1, MRPL17, RGS3, SNRPD3, PTGR3, TMEM70, NAA50, EPRS1, SLC25A31, PKP1, SMTN, FSCN1, PLAA, UCP1, MOGAT2, RINL, ACOT8, RESP18, USP18, RASL10A, CASQ2, MCOLN3, CLNS1A, ARHGEF1, PDHX, PPP2CB, AASDH, GPAT2, RCN1, FRMD4A, SLA, RMND1, KIF19, PPAN, ERP44, PACS1, IPO7, ANXA10, CYP2W1, SF3B1, SLC7A13, GTPBP2, MRPL21, WASF1, DAZAP1, CORO2B, MRM3, AGBL2, RAB11FIP3, TNNT1, GCSAM, THEM5, IQSEC3, NCKAP1, SGCZ, ERAL1, CCDC90B, MRPS18C, FAHD2B, SLC25A24, NT5C3A, THRSP, LAYN, CAPZA2, NDUFV1, SEC23A, MTFP1, PABPC4, SPRR1B, SUPT4H1, GABRR2, IQSEC2, CPNE3, PEX11A, COQ3, RAB28, STOML2, ACSS3, TRIOBP, SHROOM1, FBLIM1, TUBB, GDE1, C1GALT1, RAB9B, CYP4F12, CYP7A1, HOOK3, WIPF3, CCDC191, SGIP1, MYH1, FDFT1, FUNDC2, PTPN20, SLC25A45, KIF5A, PLLP, CAPZA3, COQ5, CEP89, RIT1, DPM1, FHL3, NIF3L1, ADIPOR2, ACTL8, ERC2, MRPL55, RND2, TBL1XR1, ACSM2B, NUDT5, CYP4F22, MTX3, DQX1, MRPS21, DNAJA2, C15orf62, SLC25A53, KRT84, UXS1, TRMT2B, ARHGEF4, ADIPOR1, RFT1, DCAKD, TNKS, SEMA4F, RERE, DNAH10, MICALL1, EPB41L5, TMEM268, RIMS4, CYFIP1, SEC31A, WDR24, ACSM5, METTL17, STXBP1, IL6R, GNAT1, GAD1, LIN7B, BCAP29, KCNJ8, DNER, MGAT1, SYPL1, FERRY3, LIPA, CABP1, SERAC1, SLC50A1, ULBP1, SYT8, C8orf82, DPM2, MICALL2, NCLN, IMP3, TMEM161A, CCDC88A, COX4I2, SMARCC2, DCTN5, SMIM5, ITGAL, FRMPD3, CNNM4, RASGRP3, LRRC24, ANKRD13C, CORO1C, BAIAP3, MYO5A, GRTP1, PLEKHH1, C3orf52, TAGLN, ANKFY1, OGFOD3, EPB41L4B, RAB31, ERAS, NLRP5, MRPL20, KRT16, TRAPPC12, KIF27, GTPBP3, ATG2A, PPL, CADPS2, NIPSNAP3B, NUDT12, MCCD1, RGL1, ARHGEF3, PNPLA2, ARFGEF3, STARD9, CD300E, MSRB2, RPL7A, ACTRT1, BRPF1, TMOD2, F11R, CYTH4, MPST, NUDT4, COPB1, SLC4A10, NOC3L, ISOC2, SVOP, MYOZ2, NIPSNAP3A, HBA1, AGPAT5, DSP, N4BP3, HSPA1L, ACTRT3, CTTNBP2, CRYM, SGCG, PPP2R5E, DNAJC27, OPHN1, GRB7, PRKG1, ACOX3, HOGA1, GET4, ERP27, NIPSNAP2, CDK5RAP1, CHUK, SGCE, GPAT3, PLCH2, SLC25A11, KPTN, ASPHD2, PIGR, BPIFB2, FNBP1L, SRP68, UPK3B, ATP5IF1, TWNK, TIMM17A, CYBA, POTEF, NOA1, CNTLN, KDM6A, EMC8, PFDN2, IBA57, SELENBP1, COX11, ITM2B, NUDT13, ABCB4, GNB3, SH3BGRL, UGT1A8, SLC30A9, ACTRT2, CTTNBP2NL, MRPL2, SLC5A3, PRELID3A, SH3D19, SLC26A5, ALKBH4, LIN7C, ESPN, MRPL52, PARL, NGLY1, FAHD2A, PUS7, SLC61A1, ATP8B2, DNAJC25-GNG10, HSH2D, GTPBP8, KIAA2013, RARS1, NMRAL1, TGFBRAP1, WASHC5, UGT1A6, HSDL2, ADO, IMMT, SEC16A, POLG2, UBD, SPIRE1, CISD3, CCDC93, TRAK1, PPP1R26, SYNGR2, PTCD3, KRT86, NUP188, LYRM2, MCF2, MRPL4, DEPP1, MYOM1, PTGES2, MTG1, SNRPE, BBS1, MTR, PRELID3B, NDUFAF5, CNIH1, EFR3A, BBS12, DOCK8, MPIG6B, FAM20B, PLP2, PRR22, GCKR, ABR, SLK, NECAP2, CLIC1, RIPOR2, AS3MT, MRPL19, RAP1GAP2, UNC13C, FGD5, HMGN5, DHX37, PIAS4, MRPL10, SVEP1, NDUFAF7, RHOT2, ARHGAP44, SCO1, CFAP45, MFN1, GATB, MRPS17, SLC9A3, ENKD1, EPB41, MMGT1, MIEF2, DDI2, UTP15, WDHD1, TMEM11, RBBP7, PIGX, ACOT9, PAGE2B, CRIPT, ATP1A2, RASL12, PIGL, SLC25A37, AKAP17A, CEP170B, EXOC2, PAQR9, RIC8B, STXBP5L, PEX3, HDLBP, SULF2, DMGDH, SNX9, FCF1, FMN2, TIAM2, SRP72, TOMM6, RTP4, PRPSAP1, UGT1A7, PRKCH, FTSJ1, ATP2A3, EPB41L3, AP1B1, GNGT2, LYRM7, AIM2, PRKACA, MRPL45, RNF214, DYNLT3, RASSF9, SYT5, CKM, SYBU, MPV17L, SLC25A52, EXOC6, VIL1, YIPF4, RETSAT, PLRG1, APOLD1, BCKDHA, NPHS2, DAOA, NQO1, EBPL, RGL3, TSTD1, TFR2, BCLAF3, TTPA, KRT71, ARL17A, MYO9A, STAU1, PLBD1, VMP1, DGAT1, MTX1, ITGB4, MRPS24, AP1S2, ASMTL, KCNQ2, SDHAF2, NDUFAF8, PDE4B, NXNL1, VAPA, PDLIM1, PCBP3, EPB41L2, XPR1, YRDC, RAB6B, REEP5, MRPL42, MYO1B, CBR4, CHCHD5, SELENON, RIN2, HIKESHI, KRT73, EXOC3, SNPH, PACSIN1, MCM10, SPR, KIF18B, SRI, UBIAD1, ITPR3, ODAD2, CALD1, SMARCC1, GSDMC, DYNC2H1, DBN1, CYP4F3, BRI3BP, SHROOM2, DENND1A, PLEKHA2, UPK3A, ASAH2, BFSP2, STAB2, XPO7, TDRKH, STON1, HPDL, EMC1, SPRYD7, CYFIP2, RPH3AL, PHYHIPL, H3C3, MYH8, RAB7A, ARPC2, SEC23B, FA2H, SNX4, ETFRF1, RPS6KA6, MTMR6, PCK2, MAIP1, ELOVL3, ETFA, TIMM22, EXOC1, CGNL1, REM1, TOMM40L, SPG21, NCALD, HARS2, FATE1, CH25H, RBP2, HAP1, LDHAL6A, COBLL1, CYP3A43, SLC35E1, GBF1, AZI2, SYNC, PSMD2, BDH2, ARMC5, LMOD2, MRAP, SLITRK2, SYNJ1, SLC27A3, WDR20, FMNL1, RPUSD4, KIF9, ACVRL1, KRT3, CHCHD4, KRT31, SMDT1, SH3BP5, SMARCE1, LUZP1, SHROOM4, NOC4L, COQ10B, IFT27, XPO6, ABCF2, LCE3B, ERGIC3, ACTG2, SCD, KRT76, CNIH4, TRIB3, HNRNPD, RASA2, THG1L, COX7B2, MRPL14, NDUFB4, NQO2, MGME1, SGCD, KIF13B, ACACA, SLC9B2, SLC44A1, MYL1, ACAD9, MYCBP, CSNK1A1, MAP2K1, HEG1, CRY1, MRPL9, LSR, RPP14, CAPN12, SARDH, NAV1, FRMD8, CHMP4A, BCO2, DHX29, RALGPS1, AOX1, DAZAP2, ARF6, APMAP, NELFE, ABCC12, MRAP2, DCTN6, APBA2, MRPL35, SNCB, GOLGA7, EPB42, TLCD3B, GLOD4, KRT14, DAAM1, C5orf63, STARD7, AP5B1, RUBCN, IER3IP1, HFE, SYNPO2L, ADSL, RTN4IP1, RPUSD2, PUS1, GNA14, CHDH, UQCC5, ARHGEF18, MYG1, NDUFAF1, ARID4A, MRPL57, SRGAP3, LYRM4, THEM4, RGMB, DUSP21, PPP3CC, MRPL48, SIRT7, RRAGC, LETM1, MTRFR, RCN3, EXTL1, PPM1K, SEC16B, IRGM, MFF, ABHD6, DOCK3, RHBG, MCU, ARV1, CHPT1, CAP2, PNPT1, SLC2A4, TMTC1, NUP107, HVCN1, LIN7A, FKBP10, SYNM, PIGG, AP4B1, KIAA0319L, USH1G, TMCO6, FGFRL1, UGT2B15, TMEM91, LDAH, UBTD1, RAP2B, LRRC8B, TM7SF2, SYNE2, SCARF1, PRPH, TAMM41, CDKAL1, G3BP2, PSD, NXF1, STOML1, LIPT2, SLC25A3, AKR1B15, EXOG, TPD52, ANO10, NICN1, WASF2, TMEM126A, ATAD3A, TMEM109, MIX23, AP4S1, RMDN3, CASQ1, PLPPR4, AP1M2, ATAD3B, PRXL2A, MYH13, PTPN21, AP5S1, FABP9, KRT13, TNNT2, PRORP, SYT1, ALKBH1, SLC25A36, SFXN1, DNAH7, SEPTIN8, DDX39B, SPATA19, PITPNM2, IQCE, NHP2, JPH2, SPRR2G, ADAM18, STX17, VAMP3, RGPD1, SC5D, SLC35F5, SLC25A14, NKIRAS1, GSTT2B, SLC25A19, AP3B1, PPCDC, ACBD3, GLT6D1, GALNT11, GLYATL3, PAF1, RAB41, NUP160, ACOT1, TMEM223, KDM4E, EIF1AX, MRPS14, PET100, FASTKD1, GHDC, FIG4, MPLKIP, MAST4, CLEC2L, KRT15, DBT, CDYL, TMEM143, RAB22A, HGD, GHITM, RPRD2, TMX2, COA5, IPO13, TMEM117, PORCN, SDHAF4, CERS4, AGTRAP, TSPOAP1, H2AC12, IFT74, CERCAM, NXT1, SEC14L1, SLC25A32, GPHRA, SLC8A3, KIF6, RAB4B, RBMXL1, MECR, DOC2A, FHOD1, AP4E1, EPS15L1, RUSF1, MRPS2, FAHD1, PFKP, TMBIM6, MTHFD2L, UGT2A3, MTHFD1L, PHTF2, NDUFAF4, SRP14, OLAH, CD33, TMEM120A, GMPPA, GNG5, PMEPA1, NDUFAF6, DMPK, COPZ2, SLC39A4, SCD5, PLIN4, SARM1, MCRIP2, FARP2, SELENOV, SEC24C, RTRAF, RSPH9, MYO1H, PAFAH2, SELENOT, ALG8, TYW1, TXNRD3, PRX, EQTN, CRB2, UTS2R, IQCN, BET1, SLC17A7, POMT1, CPED1, FOXRED2, MRPL39, TFB1M, LRRC49, ADD3, KRT32, COPZ1, MYH15, ABHD11, SRCIN1, NUP43, EMC3, MRPL50, PPP1R17, STXBP2, MRPS33, RAB26, RPL26L1, GNB4, TACO1, FARP1, GNG4, GYPC, SNRPD2, KMT2D, CLDN8, EPB41L1, AHI1, MRPL12, SLC8A2, AGPS, FASTKD2, AP2M1, PTCD1, ANP32A, TKT, NUP88, ARAP3, TMEM106C, CGN, CHTF18, SLC25A39, NUDT8, STAU2, SNX8, SLC27A6, CDC42EP2, RABEP2, MARCKSL1, SLC37A4, TMEM147, TMEM50B, CPLX3, APOL5, MYLIP, MCUR1, SPAG9, COX20, RFNG, KIFC2, SCARA5, LACTB, TRNT1, PRUNE1, DYNLRB2, SEC23IP, DERL2, PERP, CTDSP1, PALM, AP3M1, GOSR2, GRSF1, COQ2, EVL, FASTKD5, WDR44, MYOZ1, KCNE1, TIMM21, NUP93, SUPT6H, LIMA1, NUBPL, SLC8B1, NKIRAS2, BPHL, POLR1G, YWHAG, NVL, CYP27C1, CPSF1, MRPL53, TRIML1, PLS1, MRM2, TOMM70, GGA2, RPL28, ADARB2, PRKAB1, SNX27, PCYT2, CCDC136, ADAP2, PDZK1, SIRPA, RND1, PIF1, KCNJ6, POLDIP2, NEB, TBC1D8B, WLS, PIK3C2A, FBXO32, SNTA1, AP2A2, MYLK, APOL6, ARHGAP17, IPO4, RGL2, CHCHD7, RGPD6, RARS2, PALLD, MCF2L, SYTL2, UTP23, KRT8, RPL18A, NPR2, OSBPL1A, ARL6, SORBS1, ATP5MK, HSPA1A, WDR19, CD1B, DPM3, SYTL3, GATC, PARVA, RAB34, GPD2, RPL3L, XPO1, PACRG, GREB1, PEX14, SLC35C1, MYL10, TMEM65, ALKBH7, PGS1, RIPOR3, STING1, ARHGEF11, TMOD3, PDE9A, ARPC5L, TMSB10, LDHD, HINT3, PDXP, EPCAM, CDK15, GFPT2, DDT, PCDHGC3, MRPL47, SLC25A16, ENO3, CHM, HMMR, LRP11, ARHGEF9, EIF4H, NRAP, MRPS12, MRPL36, SDHAF1, L2HGDH, CYP4F8, PPP1R27, ACTN2, UNC93B1, NAT8, RTN2, PKD2L1, COX16, GARIN6, SMOX, AKR1A1, OXLD1, NEFL, BMS1, GPSM3, CRYGA, RAB5IF, MIB1, RANBP3L, ROMO1, COG8, SNTG1, TM2D2, COPB2, C2CD5, VARS2, ALG9, SDCBP, DIMT1, ZMIZ2, RHOV, CBY2, COX7A2, SV2B, CDC25A, HSD3B7, INA, PEMT, TRAF3IP3, ARID4B, MRPS23, ELOVL7, AP2A1, UBE2V1, TPM1, DRC4, TOMM40, MYO19, PPP1R18, POGLUT1, RPL38, SLC25A6, AP3S2, ATCAY, TMEM9, TMOD4, LMBR1L, SLC25A43, COX6B2, OXCT1, TBCCD1, PDP1, RAB20, MICAL2, LDB3, COX17, RPS20, CTSH, DAPK1, JMJD7-PLA2G4B, B3GALT5, SLC35B3, SHROOM3, CACFD1, ZYX, LDLRAP1, RAB5C, ZC3H15, PSMB2, BUB1B-PAK6, MRPS34, CABS1, SLC4A1, TTLL3, MYO1G, FRMD1, KCTD10, NAA25, CDA, CYP27A1, PIGU, PDIA5, SEC24B, PEX26, ARPIN-AP3S2, PBXIP1, OCIAD1, UROS, COA4, VPS37B, KRT24, RGPD5, CMC2, PNPLA4, DRP2, TRAPPC2L, ELOVL5, FGD4, EXOC5, RAB39B, FMN1, ARRB1, HNRNPF, RAB11B, FHOD3, ATL2, MRPL30, PLGRKT, DHX15, NEBL, MTFR2, SRD5A3, MMACHC, CHD6, TSSK6, CPNE2, ACOX2, SH3GL3, SPAG4, TEX9, VASP, JAK3, SLCO2B1, CNN1, TMT1A, MRPL49, EHD3, NUP205, BSN, MRPS6, NAA11, PAQR5, ELMO1, MPZL2, ARFGAP1, AIF1L, RAP1GAP, LAMTOR1, PARVB, TIMM17B, OLA1, MRPL23, AUH, SYT16, PEX5, GGH, ATPAF1, PTGFRN, SYNPO, ACTN4, CSGALNACT1, C6orf136, GPC6, TRAPPC11, TMEM41A, PITPNA, RPL7, SCAMP1, PARVG, TMEM167B, STON2, MYL11, CDV3, SLC25A41, MYO15A, PRKX, MRPL27, NUP42, NRCAM, PRICKLE4, COPE, TMED2, RER1, DDX28, EMC7, HEBP2, KLC2, CHGB, GABRB1, SYT14, KLC4, SLC25A38, TNPO1, MICU1, AGK, SNX2, DOC2B, CD302, OAT, CORO1B, SH3GLB2, RIN3, PSD4, DGAT2, MRS2, RAB19, ICE1, POPDC1, RIMS3, CHPF2, TLN2, KRT17, RCBTB2, PDLIM7, PECAM1, ARL15, PTCD2, SLC25A26, ARHGAP32, CALU, COX14, TRMT1, COLGALT1, MTDH, CAP1, INTS6, DYNLT1, NOP16, NUP155, AMPH, SEC24A, PDIA6, TOMM7, GNAL, NIT1, BANF1, ATP7B, SELENOI, SLA2, ABHD8, LRP12, GIMAP8, ARHGAP21, TBCEL, SYNPR, LRRC10, TIMM23, CSKMT, AFG1L, STBD1, CISD1, MID1, KRT6C, AP2B1, ACTR1B, ANKRD26, GRAMD4, SEMA6A, GOLT1B, RASGRP2, TDRD6, TIMM9, DUS1L, FAM241B, SLC7A11, THY1, CXADR, MOBP, HEATR1, ARMC1, PDSS2, TAP1, MTRES1, CSNK1E, ECI1, ACTBL2, SLC25A35, CYP4F2, CMC4, PFN3, ARL14, KIF17, POM121, NDUFB11, GRID2IP, SPRYD4, CD320, CDH3, ECHDC3, LGALS12, CYP20A1, PLA2G2F, NPHP1, TFB2M, TAGLN2, MMADHC, MRPL16, IPO8, MYOM2, PUS3, RYR2, CCDC183, VAV2, ELMOD1, SLC25A30, CYP26B1, PAM16, TVP23B, SLC71A1, TNPO3, SUGCT, FXN, ZRANB3, TSGA10, MYO1D, CHMP1B, SEC13, SDHAF3, WRAP53, SCP2, IL17RD, PSD2, COTL1, AP1M1, ANP32E, TIMCC, RERG, FGD2, GJA5, OSBPL6, KCNMA1, MALL, KCND2, DCAF5, SLC13A2, DNAH1, RIC1, BAALC, TEKT3, LSP1, APBA3, SNX17, ARHGAP8, MICAL3, CISD2, KIF21B, HBB, RAI14, RUMY1, ACOXL, SLC39A10, MLC1, XAF1, KIF24, OTUD4, DNAJC25, CANX, CPOX, SLC25A34, PRELID1, REEP1, FGD3, COX8C, VAMP8, H2AZ2, AP1G1, SDCBP2, RAB3A, TUT7, CWH43, MRPL33, UTY, MRPL24, FRMD3, ATP5MJ, WDFY1, SVIL, DUS3L, SYT4, MICOS13, UQCC1, ATP5F1E, NLRX1, RMDN1, VILL, SLC25A1, TOMM20L, DUS2, MRPS7, ESRP2, TMEM220, TECR, USP30, SLC66A2, SLC11A2, ARRB2, ARF5, CPNE6, RBP5, DNAL1, POLQ, IST1, GIMAP5, PNPLA8, RNF151, ACADS, PCYT1B, MAP6D1, PRELID2, NEFH, APOL2, ESYT3, SURF4, TMC8, RHBDD1, RAP1B, SCARA3, PIGF, BIRC2, CTU1, CRLS1, TIMM50, KRTAP6-2, UGT2B7, CORO7, SPTA1, MRPS18A, EMC4, PRAM1, SDR42E1, VPS51, KPNA4, SUOX, RAB1B, TRMU, KXD1, C14orf119, FERMT1, AMOTL2, SFT2D1, EED, B3GALT1, MYBPC1, COA6, TRIM27, MRPS30, GNA15, EVPL, GLT8D1, SYNJ2BP, IQGAP2, GRPEL1, AP2S1, ABL1, CPNE4, RAB2B, STX11, RDH8, TMED4, HDDC2, FMNL3, FNDC3A, TUBA3E, PIGT, PSME2, SNX15, UGT1A4, CHCHD1, FAR1, NUBP1, GOLGB1, RAB4A, MCF2L2, ELAC2, H2AC4, PDLIM3, PTRH1, GRIPAP1, MRPS22, MOGAT3, SLC25A44, NUDT16L1, ARHGEF19, ARHGEF17, OCIAD2, RCOR3, SLC27A1, AHCYL1, TMEM14C, QTRT1, BLOC1S1, PDE6H, ELMO2, NRN1, PP2D1, FSCN3, APOL3, SMG8, UGT1A5, NAA15, CLTB, MYOT, VCL, ERGIC2, FIS1, SULT1A3, SLC25A47, BCAR3, APOBR, NECAB3, PLD6, CANT1, SULT1A2, NUBP2, PPA2, RALGAPA1, PAQR8, PIK3CD, LMOD1, INSIG2, SYT3, RIN1, LPGAT1, DHRS7B, SEL1L2, RAB27B, RPUSD1, SFXN3, TXK, ATXN7, YWHAB, DSG4, PHAF1, RASD2, ERLIN2, UGT2B17, MAT1A, AP1S1, CDH12, COX10, PEX1, DTNB, PDE6B, FASTKD3, TCP1, FUZ, ACOT12, PSPH, ZMYND8, TEFM, FGD6, POGLUT2, OPA3, ATXN2, PPIP5K1, PPP1R9A, HSPA8, EXOC4, CHIC1, ADD2, TMOD1, MKNK1, PCBP2, ZDHHC4, RABGGTB, FSCN2, PMFBP1, ETHE1, MRPL34, ACBD6, TOMM22, KCNH2, AP3S1, GLRX5, TOMM20, ANK2, RGPD8, BLOC1S5, APBA1, PLEKHG3, SLC39A7, BAP1, TATDN3, MAP1B, TNNI1, KAT8, NEFM, CDC42EP1, MRPL32, HKDC1, MTRF1L, COG1, DYNLRB1, CALR, PID1, CDS2, COPG1, STARD3NL, TMPRSS7, TUBAL3, IQSEC1, SEPTIN14, MRPL18, DMAC2, ECHDC1, TMSB4Y, MPC2, DNAJC24, EEFSEC, EFHD1, CADPS, RHEBL1, SFXN2, MRPL15, SNX18, KRT37, FERMT3, BCKDHB, ARHGEF15, TTLL1, PRDX6, TBC1D13, KANK2, SLC30A3, NOXO1, CSMD1, FBXL14, ACSBG2, GATM, GNB1, RPUSD3, ASAP2, ENOSF1, MYOZ3, EDA, CHMP1A, RABEPK, PRR5-ARHGAP8, ELMO3, SH2B2, CDK3, CASK, SSX2IP, ITGA3, CORIN, RAB36, MICAL1, JPH4, SLC12A1, BTF3, NIT2, TMCO1, RNF121, SLC25A51, SLC19A1, ACTL7B, ATP10D, PEX13, GPC1, YBEY, DUSP8, FAR2, XRN2, MAN2A2, CYB5R4, STRAP, CNN2, CHCHD2, SEC31B, TOMM5, CSE1L, PKD2L2, CYLC1, SYNGR1, PET117, PDE12, MRPL3, UTRN, DLG3, MIB2, ELP1, RGS12, MRRF, RAPGEF1, RAPGEFL1, ERBB4, SLC35H1, KIR3DL1, DBF4, CTNNAL1, ASXL2, KIF26A, YIF1B, PKP3, ITSN2, EHD4, ENPP7, EFHD2, ZFYVE1, ISCU, PIGZ, GJB2, CTPS2, MDN1, MID1IP1, MTPAP, PEX11B, ASPNAT, CHMP2B, TM4SF1, LETM2, NUP37, COXFA4L3, DYNC1I2, OPCML, MTHFS, NECTIN3, MRPL43, HEBP1, KPNA1, LTV1, CLSTN2, DOCK10, NHERF1, SMCP, ENAH, RUFY1, RNASEH1, RRAGB, RAB11FIP1, MPV17L2, MTHFD2, GBA2, ARMS2, RAD51C, FRMPD1, RNF44, MIEF1, SNTB2, NKD2, FABP7, ACOT11, RAB33B, PUM3, ATP5MGL, ZCCHC4, SEC24D, SCCPDH, SDR16C5, SYT15, GATD3, EFNA5, PLA2G4C, SDR9C7, LRRC26, MRPL38, EPB41L4A, BLID, CDC42EP4, RSAD2, ALG1, NEXN, RAB2A, AP1G2, CKMT1A, TMEM17, TPGS1, METTL1, SLIRP, KRT19, SPAG6, TSEN34, CHD7, PIPOX, CFAP251, TEKT2, TMED9, KRT9, EFNB2, PDSS1, BRK1, TUBB8, SLC25A46, MAP7, LGALS13, DDX1, PRR5L, ATP6V1H, STX16, EPPK1, MPC1, KRT10, PSMB6, PEX16, CHD2, KIF16B, WDR1, COMMD10, PFN4, LIMK1, DHODH, RAPGEF2, AGTPBP1, CLIP1, HACD3, IRGC, GULP1, VPS28, RGS16, HERC4, SLC7A14, AAAS, DMAC2L, UQCRHL, PYURF, SURF1, SCN2A, SFT2D2, MAOB, CAPRIN2, NAPRT, CDK5R2, RAB6A, PKP2, MRPS5, MRPL11, ELOVL6, UBE2J1, BIN2, STX1A, MRAS, RPS27L, SUMF1, TDO2, PNO1, SPATA6, CPSF4, KRTAP10-9, KRT4, THNSL1, LMF2, PFKFB3, CFAP91, DSC3, MACROD1, DOCK11, SYTL5, TNNC2, EZR, KRT20, CYP7B1, BOLA3, PLPPR5, ELMOD3, RCC1L, PIK3R2, MFSD8, PRODH2, HCLS1, PLA2G4B, SDF2L1, SGCB, OXSM, DIRAS2, UGT1A10, SAP130, REXO2, HLA-DQB2, DGLUCY, PRDX3, RGS14, STAR, VCX3A, CHCHD10, KRT34, STAP1, ARHGAP1, NAXD, ALG5, DHX30, NCK2, DNAH17, FRMD7, WFS1, SPRY1, MMEL1, OGDHL, MTIF3, CYP39A1, TCAIM, CHRNA1, FHDC1, SYCN, QRSL1, SLC25A23, ITPRIP, CPNE1, CTU2, SQOR, BOLA1, COQ10A, GABRG1, DNLZ, KLHL20, RHOF, CRY2, RAB5B, PGAP1, DNAI2, CDC42EP5, MRPS16, APBB3, RBFA
